Paper: PMC5880605
Source: Rummagene, which extracts columns of genes from supplementary tables. Genes are given as human symbols even where the study used another organism, and not in the table's order.

Column: oncotarget-09-15302-s004.xlsx-Sheet1-Unnamed_7
Caption: locations and the correlative cancer genes codified within are listed in Supplementary Tables 3, **4**
Genes (19): ACTB, ADAMTS16, BCL9, CCDC102B, CHD6, DTNA, ELN, EPHA5, FOXA1, FUS, GNAS, METTL3, MKI67, MSR1, SAMHD1, SMAD2, SYNE3, TCL1A, ZFP36L1

Column: oncotarget-09-15302-s004.xlsx-Sheet1-Unnamed_8
Caption: locations and the correlative cancer genes codified within are listed in Supplementary Tables 3, **4**
Genes (14): ADGRL3, CCNB1IP1, CHGA, CTIF, GTF2I, ITCH, NFKBIA, PARD6B, PLCG1, PMS2, PRKAB2, PRKCB, RTTN, TRIP11

Column: oncotarget-09-15302-s004.xlsx-Sheet1-Unnamed_9
Caption: locations and the correlative cancer genes codified within are listed in Supplementary Tables 3, **4**
Genes (11): ASXL1, CDH24, HELZ2, HIP1, KTN1, NRXN3, OXA1L, PDE4DIP, PTPN1, RADIL, RBBP6

Column: oncotarget-09-15302-s004.xlsx-Sheet1-Unnamed_10
Caption: locations and the correlative cancer genes codified within are listed in Supplementary Tables 3, **4**
Genes (8): GOLGA5, MAX, OR4K1, PNN, SDC4, SRCAP, TXNIP, ZNF831

Column: oncotarget-09-15302-s004.xlsx-Sheet1-Unnamed_11
Caption: locations and the correlative cancer genes codified within are listed in Supplementary Tables 3, **4**
Genes (8): FSCB, GPHN, IL21R, MAP3K9, PPIAL4G, PRKD1, SEMG1, ZSWIM3

Column: oncotarget-09-15302-s004.xlsx-Sheet1-Unnamed_12
Caption: locations and the correlative cancer genes codified within are listed in Supplementary Tables 3, **4**
Genes (6): AJUBA, MNAT1, NKX2-1, PALB2, SYNE2, TOP1

Column: oncotarget-09-15302-s004.xlsx-Sheet1-Unnamed_13
Caption: locations and the correlative cancer genes codified within are listed in Supplementary Tables 3, **4**
Genes (5): AKAP6, DICER1, MAFB, OR4K14, SERPINA1

Column: oncotarget-09-15302-s003.xlsx-Sheet1-Unnamed_7
Caption: the three cancer locations and the correlative cancer genes codified within are listed in **Supplementary Tables 3**
Genes (30): ACTB, ALLC, AMY2B, ANPEP, ASB15, ASL, BCL2, BRAF, CALCR, CCDC102B, CNTNAP3, CNTNAP5, DRD5, DSC1, EGFR, FYB2, IRF2, MET, MITF, MYC, NDC80, PDXDC1, PIEZO2, PLCG1, PTGFR, PTPRT, SAMHD1, THSD7B, TRRAP, ZNF521

Column: oncotarget-09-15302-s003.xlsx-Sheet1-Unnamed_8
Caption: the three cancer locations and the correlative cancer genes codified within are listed in **Supplementary Tables 3**
Genes (22): BLM, CDK6, CELF4, CHD6, COL11A1, DCC, DOCK4, DSC3, ELN, EPB41L3, FAT1, FUBP1, ITCH, JUN, KEL, MYH11, NDUFB9, PIK3CG, PMS2, PROM1, PTPN1, SAMD9L

Column: oncotarget-09-15302-s003.xlsx-Sheet1-Unnamed_9
Caption: the three cancer locations and the correlative cancer genes codified within are listed in **Supplementary Tables 3**
Genes (18): ADGRL2, AKAP9, ARHGAP28, ASXL1, CDHR3, CHD2, COL1A2, DPYD, DSG1, DSG4, GTF2I, KDSR, PARD6B, PPP1R3A, SDC4, SLIT2, TRIM24, ZHX2

Column: oncotarget-09-15302-s003.xlsx-Sheet1-Unnamed_10
Caption: the three cancer locations and the correlative cancer genes codified within are listed in **Supplementary Tables 3**
Genes (14): CCDC178, DTNA, DYNC1I1, FBXO32, HIP1, IDH2, LRRC7, POT1, RELN, SEMG1, SMAD4, SNX7, TRPV6, ZSWIM3

Column: oncotarget-09-15302-s003.xlsx-Sheet1-Unnamed_11
Caption: the three cancer locations and the correlative cancer genes codified within are listed in **Supplementary Tables 3**
Genes (11): LRRIQ3, LRRN3, MALT1, NTRK3, RIT2, SBDS, SLC26A3, SMO, TOP1, TRPV5, ZNF572

Column: oncotarget-09-15302-s003.xlsx-Sheet1-Unnamed_12
Caption: the three cancer locations and the correlative cancer genes codified within are listed in **Supplementary Tables 3**
Genes (9): AKAP13, EPHB4, KIAA1549, MAFB, PPP1R9A, RTTN, SS18, ST6GALNAC3, ZAN

Column: oncotarget-09-15302-s003.xlsx-Sheet1-Unnamed_13
Caption: the three cancer locations and the correlative cancer genes codified within are listed in **Supplementary Tables 3**
Genes (7): CDH19, CREB3L2, CRTC3, GRM8, PVRIG, SYT4, WNT2

Column: oncotarget-09-15302-s005.xlsx-Sheet1-Unnamed_7
Caption: the correlative cancer genes codified within are listed in Supplementary Tables 3, 4 and **5**
Genes (36): AJAP1, AKAP8, AMY2B, ASL, ASXL1, BCL9, BCR, C3, CDH19, CELF4, CNTNAP3, DACH1, DNAH3, DRD5, ELN, EPHA3, FOXP1, FUS, GNAS, JAK1, LCK, LILRB1, LRRIQ3, MUC16, PATZ1, PI4KA, PLCG1, PLCH2, PRKACA, PROM1, PVRIG, SDC4, SDHB, SIGLEC1, SLC15A1, SLC25A48

Column: oncotarget-09-15302-s005.xlsx-Sheet1-Unnamed_8
Caption: the correlative cancer genes codified within are listed in Supplementary Tables 3, 4 and **5**
Genes (26): CALR, CCDC102B, COL11A1, DIS3, EP300, FYB2, GPR183, GTF2I, ITCH, JUN, KLF2, MYH11, OR1M1, PALB2, PDZRN3, PRKAB2, RIT2, SEMG1, SLC1A6, SLIT2, SMC1B, TNFRSF14, TOP1, U2AF2, ZAN, ZNF831

Column: oncotarget-09-15302-s005.xlsx-Sheet1-Unnamed_9
Caption: the correlative cancer genes codified within are listed in Supplementary Tables 3, 4 and **5**
Genes (25): ACSM1, ADGRL1, CARD10, CD70, CYP4F22, DPYD, EPHB4, EWSR1, HIP1, KLF5, MAFB, MAPK1, NALCN, PDE4DIP, PRDM16, PRKCB, PTGFR, ROBO2, RTTN, SLC34A2, SMARCA4, ST6GALNAC3, SYT4, ZIM2, ZSWIM3

Column: oncotarget-09-15302-s005.xlsx-Sheet1-Unnamed_10
Caption: the correlative cancer genes codified within are listed in Supplementary Tables 3, 4 and **5**
Genes (15): CHD6, CLEC19A, CRTC1, DNM2, ERCC5, FUBP1, MCHR1, MRTFA, RBBP6, SMARCB1, SNX7, TPM4, TXNIP, USP29, ZNF844

Column: oncotarget-09-15302-s005.xlsx-Sheet1-Unnamed_11
Caption: the correlative cancer genes codified within are listed in Supplementary Tables 3, 4 and **5**
Genes (10): ADGRL2, BRD4, BRSK1, DNMT1, ELL, KREMEN1, MEF2B, MN1, SRCAP, XBP1

Column: oncotarget-09-15302-s005.xlsx-Sheet1-Unnamed_12
Caption: the correlative cancer genes codified within are listed in Supplementary Tables 3, 4 and **5**
Genes (9): BABAM1, JAK3, KHSRP, LRRC7, LZTR1, MYH9, NLRP5, PDXDC1, ZNRF3

Column: oncotarget-09-15302-s005.xlsx-Sheet1-Unnamed_13
Caption: the correlative cancer genes codified within are listed in Supplementary Tables 3, 4 and **5**
Genes (8): CLTCL1, IL21R, LYL1, MYO18B, NF2, PODNL1, S1PR2, ZNF497

Column: oncotarget-09-15302-s005.xlsx-Sheet1-Unnamed_14
Caption: the correlative cancer genes codified within are listed in Supplementary Tables 3, 4 and **5**
Genes (6): CHEK2, KEAP1, NOTCH3, PDGFB, PIK3IP1, PRAM1
